Paper: PMC7790341
Gene lists read by software from the paper's tables and supplementary files (Rummagene). Names were converted to human gene symbols, whatever the organism studied; row order is not kept.

Column: 41419_2020_3283_MOESM9_ESM.docx-0-Gene_name
Caption: in the co-cultured A549 cells with HDMDs, and 184 DEGs in that of co-cultured BEAS-**2**  Supplemental Table 2
Genes (42): ADORA1, ATP6V0C, CCL15, CHIT1, CLDN4, CLDN9, CLEC5A, CLSTN2, CLTRN, COL3A1, CTSK, DCN, FCAMR, GAL, GPR84, H4C4, HAAO, HBA2, HBB, IL40, KCNJ8, LPL, LUM, MAOB, MAPK15, MME, MT1A, NDN, NOTCH4, NOX1, PCDH18, PPBP, PRR4, RAD51, SCUBE3, SFRP4, SLC22A1, SLC4A1, SNCA, SPON1, SPP1, TRIM34

Column: 41419_2020_3283_MOESM9_ESM.docx-0-Gene_ID
Caption: in the co-cultured A549 cells with HDMDs, and 184 DEGs in that of co-cultured BEAS-**2**  Supplemental Table 2
Genes (47): ADORA1, ATP6V0C, CA1, CAMK2B, CCL15, CHIT1, CLDN4, CLDN9, CLEC5A, CLSTN2, CLTRN, COL1A2, COL3A1, CTSK, DCN, FCAMR, GAL, GPR84, H4C4, HAAO, HBA2, HBB, IL1R2, IL3, IL40, KCNJ8, LPL, LUM, MAOB, MAPK15, MME, MT1A, NDN, NOTCH4, NOX1, PCDH18, PPBP, PRR4, RAD51, SCUBE3, SFRP4, SLC22A1, SLC4A1, SNCA, SPON1, SPP1, TRIM34
